Gene lists read by software from the paper's tables and supplementary files (Rummagene). Names were converted to human gene symbols, whatever the organism studied; row order is not kept.

Genes (33): CD68 CD4 CR2 IL3RA CD36 KLRB1 STAT6 CD163 ITGB3 CD14 ICAM1 CD80 CD52 ENTPD1 GYPA STAT3 VCAM1 FCGR1A CD24 CD7 CD19 FAS ALCAM CEACAM8 CD40 TFRC MMP9 SELPLG SDC1 CD28 CD69 NCAM1 CD8A
Column: Table_2.xlsx-Table_S2-Antibody
Caption: antibodies tested in this study, including their manufacturer suggested cross-species compatibility and IHC-compatibilities ( **Supplementary Table 2**)  All antibodies tested in this study. Antibody, clone, Manufacturer reported reactivity, species, company, catalog number, manufacturer recommendation for IHC, dilutions tested for IHC, pass/fail of antibody in our validation pipeline  Click here for additional data file

Paper: PMC8685521
